Paper: PMC3494792
Source: Rummagene, which extracts columns of genes from supplementary tables. Genes are given as human symbols even where the study used another organism, and not in the table's order.

Column: v1.xml-Table_1-Gene_name
Genes (14): MAP7D1, BCLAF1, PHACTR2, ACTG1, ACIN1, CEP89, THOC2, MFN1, MRRF, SRRM5, CCDC112, RAD51, TNIP3, NDUFA10

Column: v1.xml-Table_2-Gene_name
Genes (31): KDM5A, FIS1, MRPL55, CNTRL, MRPL17, ANKRD11, THRAP3, ATP5PB, MAGED4B, PNKD, HMGN5, IFT54, ARGLU1, RAB15, PRPF38B, DDX23, SRRM1, TIMM23, SRSF5, PCK1, ALAS1, TAOK2, BRMS1L, CPS1, RFC1, TRNT1, GLRX3, CDK11A, PIK3C2B, IK, ASPH

Column: v1.xml-Table_3-Gene_name
Genes (33): PPP2R2A, HK2, MRPL57, RRP15, ERC1, PPP2R2B, RNPS1, EPB41, CDK9, ARGLU1, PIPOX, CDK11A, RAD50, GRPEL1, MICU1, CDC25B, OXR1, DTX3, H1-1, GRIN2D, CEP290, TPD52, PANK2, SNX24, ANKRD11, CYB5B, IDH1, CNTLN, PDK3, COX8A, CCAR1, NF2, TRADD
